Source: Rummagene, which extracts columns of genes from supplementary tables. Genes are given as human symbols even where the study used another organism, and not in the table's order.

Genes (6): UBE3A, HERC1, HUWE1, HERC5, UBR5, HERC2
Column: 1471-2091-8-S1-S6.nxml--Unnamed_0
Caption: subfamilies. For a summary of the HECT E3s discussed in this review see Table **1**  Summary of HECT E3s discussedHERC1HERC2HERC5Nedd4-1Nedd4-2Smurf1Smurf2ItchE6-APEDDHECTH9

Paper: PMC2106370
